Source: Rummagene, which extracts columns of genes from supplementary tables. Genes are given as human symbols even where the study used another organism, and not in the table's order.

Genes (14): ARHGAP29, BCL2L1, CD274, CDK6, CXCL5, EGFR, ITGB2, ODC1, PKM, PTGS2, SLC7A5, SOX2, SOX9, TET1
Column: 13046_2023_Article_2704.nxml--Partners
Caption: proven to be related to abnormal cell behaviors, including cell hyperproliferation, migration and metastasis [9**1**]  Summary of the oncogenic roles of YAP/TAZ in different tumor types and cellular contextsTEADsS-phase entry and mitosis-related genesTET1DDIT4 and Trailp27 or TGFBR2TEADs, ZEB1 and AP-1 family membersITGB2ARHGAP29COX-2EGFRBCL2L1CDK6MYC and CD155TEADs and SRFSOX9SOX2Glycolysis-associated genesPKM2GLS1, SLC1A5, GOT1 and PSAT1ODC1HIF1αVEGF and TNFαSLC7A5ANLN and DIAPH3, MYL9PD-L1IL4/6CXCL5

Paper: PMC10201886
